Paper: PMC13546301 (part 2 of 3)
Source: Rummagene, which extracts columns of genes from supplementary tables. Genes are given as human symbols even where the study used another organism, and not in the table's order.

Column: 41467_2026_77377_MOESM4_ESM.xlsx-Fig5-PTPRS-Unnamed_1; 41467_2026_77377_MOESM4_ESM.xlsx-Fig5-PTPRS-Unnamed_4; 41467_2026_77377_MOESM4_ESM.xlsx-Fig5-PTPRS-Unnamed_7; 41467_2026_77377_MOESM4_ESM.xlsx-Fig5-PTPRS-Unnamed_10; 41467_2026_77377_MOESM4_ESM.xlsx-Fig5-PTPRS-Unnamed_13; and 4 more
Genes (1593): WDR47, SYNJ1, CLPX, ACACB, LRFN1, LMNA, IRS1, FADS1, NTRK2, TXNL1, DPP6, PLIN1, XKR4, BDH1, PHYH, GRIK2, SLC32A1, PKP2, CLCN4, RAB5A, RAB3C, KTN1, EPN1, DGKZ, ANXA1, CDK17, PABPC1, GPX1, TTBK1, CARM1, NFIX, PLPP3, CRYAB, CHMP6, PCLO, NFIA, DOCK5, ZFR, PTPRU, AP3S2, HKDC1, SNF8, MVP, SYT12, GPAM, PDE8B, C1QC, MTMR2, EFHD2, MIPEP, TOP1, STAU2, FAS, ILF2, TRAF3, SRPK2, CPEB4, ILK, CFTR, OPA3, MTARC2, RTN4, SCN8A, WDR82, ECI2, RAB1A, ACAA1, SRP72, PDK2, PPIA, HSDL2, APC, PRRT3, RADIL, PDE4D, CPNE6, HYDIN, CPT1A, WDR37, RAB23, NOMO1, TENM3, TMOD2, SEC13, AZGP1, RAC3, DCD, LRCH2, RAB9A, AP2S1, DERL1, HIP1R, MYL6, DTD1, APC2, OPA1, TANC2, EPPK1, FKBP8, OGT, MMAA, ULK1, CSNK2B, ACTB, TGM1, WDFY1, SGIP1, GDPD1, TENM4, RMND1, STX1B, ABCE1, CDIP1, SLC24A2, ATP6AP2, VTA1, IRAG1, SLIT3, MT-CO2, RPL14, PLPP6, APOB, CPPED1, FLOT1, ZWINT, HCN1, PDK1, RNFT2, ABR, GIT1, TPH2, TRIM21, ITM2C, EEF1A1, C2CD3, PPP2R1A, NFIB, WDR77, COPA, MAPK8IP3, FBXO2, KCNH2, LXN, REPS1, CMC2, PRSS3, NFASC, EFL1, ABHD6, RHOG, GPD2, DHCR7, PXMP4, UEVLD, KIF5A, CBLN1, TMCC3, IDH3B, MAPT, LDAH, IQCB1, PTEN, EWSR1, EIF3D, SNRPD1, ACSL3, LDHA, KANK2, DGKA, MOCS3, AKAP5, PURA, MBP, NPTN, KCNJ3, CPSF4, TRPV2, CABLES1, RPN1, PRDX2, PKP4, HAGHL, NFS1, HHATL, IRAG2, ACADM, IVD, RAB35, AP3M2, STX7, WDR91, ABHD3, ACLY, AP2A2, OPCML, MAP4, TTYH3, TIMM10, SLIT2, CNOT1, ADD1, RXRB, EI24, MCU, HNRNPK, TRIM2, MT-ATP6, PKD2, KCNN3, MCUR1, PIP, GNAI3, TRRAP, CCT6A, UCKL1, MAGI3, KIFAP3, KIF3B, UQCRQ, CDSN, MAL2, MIB1, FGF13, WDR7, LAMP5, HTRA1, ALCAM, PGK1, CHP1, UCK2, DDX3Y, ERBIN, NXPH4, BIN1, NONO, OLFM2, EXD2, ADCK1, SLC1A4, DSG1, FAT2, SEMG1, TEX10, DECR1, CPSF2, AIP, DPM1, PTPRA, NUFIP2, AGO2, BCAM, GCDH, PCBP2, KCNB2, GFAP, VPS35, UQCC1, MFF, RHOT1, TADA2A, MAP7, PORCN, DCAF7, EIF3L, PTGES2, JAK1, PAQR9, SRSF5, S1PR5, DDX41, TLE5, PEX3, DCLK1, FYTTD1, PDE4B, SPAG1, PSMD7, PSIP1, MPC1, DISC1, STRN3, STUM, HSPA9, EXOG, BTAF1, C2CD5, FAHD1, LUZP1, BAG5, POLR2A, ARL4C, NOP56, GNA13, IMPA1, PCDH1, TECR, ACOT6, CADM2, PEX1, MRPL58, RABL6, TAMALIN, BMP2K, DGKG, ACOX3, YIF1B, RAF1, DUS3L, CEP97, EFR3A, GPX4, FLOT2, VPS51, GRIN1, SDC4, NCAN, GPSM1, SPNS1, CADM3, HK2, AGAP1, KNDC1, RPN2, L1CAM, UBTF, DNM1L, RCN1, UTP20, TDRD3, OSBP, VTI1B, PCSK5, VPS4B, TNS3, NWD2, NOCT, ADCY9, REM2, RHEB, MOGS, NEFM, MASP1, ALDH18A1, SUGP2, ASAP1, TAMM41, SMARCB1, HMGCL, NAT14, MADD, CBLN2, TRIO, GCN1, GID8, MIB2, FAF2, RIT2, RALA, MYEF2, PUM1, TPPP, SRP68, AP3S1, CPSF1, PI4KA, ADCY2, MTCH1, ATG9A, TRPM7, MYO9A, YKT6, RER1, FARP1, PDE4A, GPR26, CNP, HNRNPC, CBLN4, FMN2, ITPKA, AMPD2, PDIA3, RAB8B, MRTFB, RAP1A, GNA12, JPH4, PLD5, DLG3, ABCB9, TPRN, SYT11, PGAM5, BIRC6, PHB1, GPM6B, VPS16, GAR1, DDX3X, DAD1, ALDH2, NEFL, THY1, GSK3A, STRN, DHX30, KCNQ2, GNAI1, GAK, AGFG1, CAND1, TRA2A, ESYT1, ARPC4, RRAS2, KLC1, PPP1R3A, HSD17B10, PDK3, AIFM1, CEP68, PPP6R2, GRM1, MTDH, TFG, SNTB1, LSAMP, SFPQ, GRM3, RND2, SNRPD2, SQOR, TAFA1, CAPZB, ABI1, HK3, EVI5L, PACS2, MAST2, AP2M1, STT3B, NLGN3, SYNPO, SKIC8, PDIA6, SFXN4, BNIP1, KLC2, CYRIB, PTCD3, RAB3A, PTPRF, TEP1, SAFB, DDOST, SYNC, ABCA5, PARP4, CYTH3, RAB5B, RALB, STAU1, PCDH9, BAG6, SCN5A, ITPR1, SV2C, MAP1S, SPECC1, MTCH2, IST1, SYT2, WDR48, UQCR10, ATAD1, AGFG2, TTYH1, TKT, MAGI1, LZTS2, LDHB, SACM1L, VPS45, FUS, XRN1, STMN3, FADS2, CDH11, RTRAF, PTPA, DPP10, C1QBP, WDR81, ABCF3, AGK, DNAH9, GRM8, NFIC, CDK5, ASIC1, ZNFX1, ATP5ME, C1QB, ARL1, MTX3, ATP6V0A1, ARPC2, ITSN2, HCN2, FBXO41, RAB12, BCAR1, PSMD3, TGM3, SHFL, FAN1, G3BP1, NUBPL, PARD3, EHD4, YLPM1, RAP2A, PPP1R13B, ADCY5, ACOT8, CDKL5, EEF2, APBA2, LMNB1, MAST4, MCTP1, AMOT, EEF1G, RTN3, NEO1, SNX3, ILF3, DTNB, NHSL1, PPM1E, KIF3C, DDHD1, GPD1L, HBB, PPM1L, MAPK8IP1, UNC5D, STX5, SYTL5, FHL2, SFXN5, DCAKD, TNIP1, AFG1L, MTOR, ITM2B, DHX9, MYO1D, KCNH1, KIF2A, KIF5C, LMNB2, RBP2, ARPC3, CIC, HAP1, SRSF1, TRAM1, FLRT2, NEK9, ACOT7, FMNL2, KCNA2, TPGS1, PUSL1, PLLP, ARAF, MERTK, REEP2, RAB4A, COX18, LRRC7, OLFM1, KGD4, PEX10, AJM1, XKR6, CDC23, EPB41, RTN1, ANXA2, ROS1, PSMD2, MYL6B, PRPF19, CBARP, GPC4, DAO, MTCL3, ATP5F1E, NDEL1, TOP3B, PEX12, TBK1, EIF3E, NXPH1, SCN2A, SSBP1, BRK1, APOD, NLGN2, EEFSEC, LMTK3, PIN1, DCTN1, DTX3, SCAI, PABPC4, RAB9B, STK39, SFXN3, KPLCE, PSMD9, FXR2, IDH3A, VPS52, CSDE1, TUFM, NSG2, MAGT1, GTF2I, CPSF6, PEF1, SYPL1, STX1A, SYNE1, LSM12, CLSTN1, UQCRC1, NSMF, CPNE7, TNIK, DDX6, NHSL2, BAZ1B, GRM4, ABCD3, VDAC3, KCNIP3, KCNF1, SYT7, CDK16, NEBL, GET3, LIN7C, BFSP1, SND1, TNKS, COX5A, PRAG1, MLEC, SYCP1, ACTN2, MYO6, EFR3B, ST7, S1PR1, CAB39, APLP1, AUP1, CENPF, GRIA1, AP3B2, RACK1, RBP1, SPTA1, CNTN1, SYN2, CBR4, EMC3, PLCB1, ACOT9, GSG1L, MAIP1, DAAM2, PEX6, MICU3, PADI2, DGKI, SLC25A27, RAB15, TFRC, PMCH, CENPV, LONP2, EHD1, ELOA, WASF1, CUL3, CSRP1, PPTC7, EXTL2, TUB, TRPV4, LCE1A, PRKRA, GCH1, THOC6, COX15, SLC30A9, PACS1, AP2B1, NXPH3, CMC1, ITPR3, AHI1, LIN7A, SYT9, KCNA6, UBE3C, FRY, RBMX, SNPH, KEAP1, CDIPT, AMPD3, CALB1, KPNB1, ADCY4, SLMAP, ACOX1, RAB14, DGAT1, VAMP1, GNAO1, GFOD2, CCDC88A, RTCB, CCSAP, ARL10, POF1B, ADCY3, SYT1, NTSR2, CNNM2, TOP2B, PLEC, VAPA, DMD, ICA1, KCNQ5, JCAD, TPM1, SDHA, ATP9A, MECP2, WDR33, FCHO2, CDK18, SLC18A2, ANK2, DIP2A, SRSF3, SH2D5, NCOA5, SCD5, PCBP1, UQCRC2, GSTZ1, MRS2, PTPN2, GET1, ACTN1, C1QL3, KCNJ4, AP1B1, ADAP1, EIF3M, SCYL1, DSC1, SIRPA, ANXA7, BTBD9, EGFR, PRDX5, GIPC1, DDX21, STOM, PLD1, HNRNPM, CYLD, TPD52L2, TMEM35A, STX6, SBF1, CPSF7, KCND3, GRIK1, HACD2, NDRG1, KIF1A, SNTA1, CRIP2, RPS4X, MOG, MYO5B, EXOC8, SNTB2, OXA1L, FGF23, PEX5L, ACAD9, SCO2, ASPNAT, ANK1, ARF4, SPRY3, AGAP2, RIN1, PHAF1, RBM15, GDF10, LRFN4, SF3B3, MARK4, EMC2, HECW2, HNRNPD, UCP3, CNOT7, SCP2, AKAP9, VAPB, SMAP2, RAB4B, CSN2, AP2A1, DHRS7, MTUS2, LRP1B, RAP2C, EIF3B, GNAQ, NEGR1, STON2, ADCY1, SLC30A3, TTC7B, NYAP1, MOB4, LIMK1, MARK2, CLIP3, HAX1, GPHN, CDC42EP1, IRS2, TLCD4, BSN, ALG2, RAD18, CCNY, SCN1B, FSCN1, WDR59, SFXN1, TMTC3, NGEF, CNOT9, EIF3C, ALDOC, MFN1, CLMN, ALDOA, CPNE4, MAP1B, HK1, PURB, DGKB, RIMS1, KCND1, ESYT2, HTRA2, KCNC1, ATP6V1F, FXR1, TIMM9, BICD1, PDXK, KCNC2, ITSN1, LZTS1, DOC2A, SF3B1, DSC3, CEPT1, UQCRH, NF1, NLGN4X, KCNC3, PPP1R12A, NEFH, NUMBL, HERC2, MORN4, DKC1, LIMS1, TSC1, BRAF, CD47, KCNT2, VAMP2, CYRIA, P2RY12, DRG1, PEX5, AGPS, PTGR3, CISD1, RALY, SYNPR, KCNA1, ANXA6, MAG, LRFN2, ANLN, MRTO4, RAB2A, TRAK1, ENPP6, NDRG3, RTCA, ACAT1, MYL4, MCCC1, DHRS4, ARMC6, CKAP5, OGDHL, ARF5, SAMM50, CPNE2, PPP1CB, PPOX, MYO5A, FOCAD, SCRN2, UNC80, PRRT1, PTPRS, SNX16, APBA1, SPG7, KCNQ3, SPEG, LMO7, EMC1, CALR, RCN2, RELCH, BLMH, GPC6, RTN4R, EIF3F, SCG2, NVL, SLC25A15, RAB6A, SLC37A4, NCLN, TMX4, FMR1, UBR4, PYGB, LRP5, DMXL2, TRIM28, ACTN4, CCAR2, BCAS3, NUDT21, MYH10, PRDX1, RGS9, KCNA4, RRBP1, CAMKV, ATG2B, WNK1, STRAP, PCM1, MSI2, CLCN3, SYT5, TRA2B, PNKD, NEK7, ARL15, GULP1, JPH3, WWC1, KMT2A, GNB5, KCNH7, PSMD5, HNRNPU, VWA8, CLIP2, P4HB, EEA1, SERPINA1, KIAA1217, RHOF, HMGB1, AHSA1, GFOD1, MTMR1, GSK3B, KCNC4, EEF1D, ROGDI, EIF3H, PTPRD, RAB1B, NLRX1, RYR2, DLG2, RAC1, RGS7BP, ADCY8, ELOB, NRN1, GRM2, XPR1, RAB3B, ANK3, FRMD5, TAOK3, GRID1, KCTD4, PPP6R1, PISD, CD5L, TIMP3, PEX14, MT-ATP8, RDH13, PARK7, RAB21, ROBO1, TUSC3, MCCC2, MFSD6, TNK2, FIBP, KCNB1, KCNN2, ELAVL1, GLRA3, ETFA, OLFM3, VDAC1, CENPE, PURG, SNRK, RBM25, CLDN1, VPS18, RAB6B, EMD, GRIA4, STOX2, CHMP3, APOO, DGKE, TENM2, GNAL, VDAC2, TOMM40, CLIC4, DTNA, STIM2, GREM1, SRP54, ATP6V0C, BRSK1, ELP3, RBM39, HSBP1, MARK3, EHD3, STUB1, LARP1, RAB7A, DDX50, AZI2, PHF24, ABCF2, STX16, CUL9, NSF, SBSN, SYN3, BCAS1, TMX2, AP3D1, ERH, GLRB, RAPH1, GAS7, TMCC2, HADHA, RBM45, GNAZ, SLC25A14, WFS1, KIF3A, ARC, PLCB4, FLII, CNTN2, CBLN3, MEST, RBM8A, CBR1, NIN, RBM14, WBP2, GSDMA, SLC25A10, DERPC, EPHX4, GPC1, G3BP2, PREX1, ARL6, RAB18, MDGA2, MNS1, MTX2, GCAT, GRIK5, CD81, RDH11, NPTX1, BRSK2, RHOB, TAFA2, CADM4, APOBEC3H, BMP1, SGPL1, MAP6, EDC3, PALM2AKAP2, NAV3, AQP4, PTPRN, MUC16, TMCC1, OTUB1, WNK2, DLG1, GPX3, STIM1, ELMO2, PA2G4, PLPP7, FMO5, BCR, CPNE8, APLP2, LCN1, TIMM44, GRM7, SNX18, MYO1B, TMOD1, PANK4, CROCC, DLG5, TMCO1, RGS11, PRDX4, SYN1, KIF5B, PRRT2, UBL4A, TLCD1, DCTN4, GRID2, CERS1, U2AF1, CHTOP, SRSF7, WDFY3, MISP3, MINK1, ARF6, ROBO2, TFB1M, TJP2, MLC1, SRPK1, MIEF1, AIMP1, MFN2, GET4, U2AF2, GNAI2, DDX20, OPTN, VPS36, AGAP3, PPP1CA, CLINT1, TANC1, DOCK9, CCP110, PGAP1, FAT4, ASTN2, HGS, PCDH7, WDR1, RDH14, HECW1, SCYL2, CAP2, HSDL1, CHMP5, USP9X, CUL5, TRHDE, TPD52, TRIM9, MAST3, FAAH, TFAM, SV2A, TRPM3, ATP5PD, FKBP3, PSD, PANX2, PHGDH, BLOC1S1, ACTG1, ABCD2, GHITM, RGS7, ADD2, ELMO1, PALS2, PRR7, SLC25A16, GOSR2, LIN7B, NAV1, PRDX6, PAFAH1B1, TIMM29, ARL8B, HSPB8, UPF1, PICK1, UBAC2, ZFPL1, CELF2, EIF3I, EEF1B2, PREX2, NTM, SLC12A7, SYBU, TWF1, CDC42, MCAT, LRFN3, RNF14, PDCD6, GRIK4, HELB, PRDX3, AAK1, MRM1, WDR24, PPIB, SRPRA, FYN, WDR41, RASA3, PSPC1, UBAP2, DDX17, ALYREF, HSPB1, VPS11, MYADM, RAB5C, AIMP2, KSR2, MTCL1, AP1M1, KSR1, LMF2, KALRN, CPSF3, LRP1, ARFGEF2, STAM, MACF1, ACAD8, NDRG4, NTRK3, CDC42BPB, INF2, ITPR2, PCBP3, SNAP91, DCTN3, CNR1, PMM1, SV2B, VCAN, PARL, TAOK1, PTPRT, TBL2, DHRS1, GPM6A, NCAM1, PSMD6, PAK5, PELO, GRIA3, ABI2, SF3A3, PSMD1, SNRPD3, DDC, EXOC7, BAAT, MATR3, BNIP3, NSG1, ERBB4, NUMB, FBXW11, WDR13, SYT3, SMDT1, MLF2, NDRG2, LGI3, QPCT, POLR2B, GRIP2, PUF60, ASTN1, DMWD, EPS15, HADHB, DHX36, PHB2, UNC5A, GSTK1, MATK, WASF3, PEAK1, STX12, NOS1, AMD1, RAP2B, TOMM20, NOS1AP, PTK2B, MOBP, HNRNPR, AGO1, TEN1, ALS2, SRPRB, AAAS, NPM1, OGA, FABP5, RAB2B, TMUB1, FAIM2, MPRIP, G6PC3, TSC2, SMG7, DHX15, KCTD5, MPP2, C1QA, CDS2, SRR, DNA2, ATP5MG, ERP44, COX6C, HTT, CISD3, GGCT, PTN, VPS39, HACD3, EPB42, CIP2A, JPH1, ATP6V1D, PKP1, NAMPT, DLG4, EPG5, RPTOR, BASP1, GNA11, CRYM, ALMS1, GLRA2, ATXN2, GRM5, LRFN5, FAT3, GLRA1, NYAP2, AIFM3, TYRP1, RIMS4, HNRNPL, ABCB7, EIF3A, NIPA1, OTUD4, MAGI2, WDR45, PRKAG2, RAN, VAMP3, MGST3, NRP2, ARL8A, DDX5, EMC8, SORBS3, PEX16, AGTRAP, FHL1, CNNM1, PRMT1, CYCS, DCTN2, LZTS3, SACS, CDC42EP4, GPRASP1, AMPH, ETFB, LGI2, SLIT1, RELL2, TRIM3, DCLK2, MYH9, PDE2A, MPC2, TRAF7, NCDN, UCK1, CELF4, KCTD8, AGO3, ELP1, RAB10, ENAH, GRIA2, DECR2, CLPP, DGKH, VPS4A, EPHB6, RUFY3, TIMM50, SCN2B, CDC42BPG, EPDR1, MAST1, ACBD5, GRIP1, CDS1, ACSL6, MYO1C, SARAF, CAV1, BANF1, DIP2B, MBOAT7, SPTBN1, TTC3, HCN4, TAOK2, STRN4, PCSK2, SDHB, KCND2, A2ML1, LMTK2, EXOC1, MUL1, EVPL, TRIOBP, RASAL2, DDX1, CSE1L, LGI1, PSD3, SIK3, HYOU1, SCN1A, DLD, MYH14, RAB30, RHOA, GSTM5, PCCA, EPS8, HPRT1, SKP1, DOCK4, COIL, RBM3, ICMT, GIT2, LASP1, TPM3, AP3M1, XKR7, MRI1, RAB8A, APOA1, DOCK7, CDC42BPA, BSCL2, BAG2, DAAM1, RHOT2, PYCR2, GPC5, ANO8, DMXL1, COQ8A, CLSTN3, EXOC4, RRAS, RIMS2, PHKG1, GLYR1, ACVR1, THEM6, MTSS2, CTBP1, MICOS13, SYT4, PRPS1, MUC19, ERC2, GALC, CASK, SMC2, CKAP4, FIS1, COPE, MAP1A, CPNE5, APOE, NBEA, KCNN1, PCCB, VGF, H1-0, FRYL, HCN3, LACTB, DOCK3, MARK1, ATP5PO, UBE3B, VPS41, MICU1

Column: 41467_2026_77377_MOESM4_ESM.xlsx-Fig5-CAH10-Unnamed_1; 41467_2026_77377_MOESM4_ESM.xlsx-Fig5-CAH10-Unnamed_4; 41467_2026_77377_MOESM4_ESM.xlsx-Fig5-CAH10-Unnamed_7; 41467_2026_77377_MOESM4_ESM.xlsx-Fig5-CAH10-Unnamed_10; 41467_2026_77377_MOESM4_ESM.xlsx-Fig5-CAH10-Unnamed_13; and 5 more
Genes (869): ABI2, GPD1L, MCCC2, CTBP1, FIBP, PUF60, SYNE1, RASAL2, SRPRB, DLG1, GRM5, RRBP1, NUBPL, TRPM3, ITSN1, RAB14, LZTS3, RAC1, GRIA3, FGF13, ABCD3, CRYM, CNOT1, LSM12, CSN2, RTN4, XKR6, AP2A1, DMD, LDHA, RIMS2, CADM3, TYRP1, ALDH5A1, FABP5, STX1A, RDH13, SYT11, KIF3A, COX5B, MPC2, DLG4, RRAS, APOD, PI4KA, SDHA, FAT2, TUB, COPE, UQCR10, NIPA1, PIP, MAP4, BTBD9, PTGR3, RHOF, CDKL5, ALDOC, APOE, FADS2, STON2, CEP44, DGKE, STMN3, EIF3D, SH2D5, TPRN, TJP2, HCN2, TEN1, AFG1L, AP2A2, CD47, LIN7C, TRPV2, RDH14, SLC32A1, TADA2A, FXR2, JPH3, RBM3, IDE, C1QC, CPSF6, UPF1, CHTOP, TFRC, ALYREF, GIPC1, SFXN3, GRM7, ATP6V0C, HAX1, GHITM, WDR82, RAB35, WDR37, GPC4, HIP1R, NCDN, PARD3, FMNL2, PRPS1, JPH1, SYNC, PANX2, ACTG1, LAMP1, FXR1, CROCC, ETFB, RAB7A, ERBIN, MYO5A, ABCE1, VAMP2, KLK10, ADCY5, AJM1, ARF5, U2AF2, MBP, HSD17B10, AP3D1, SAMM50, PDE2A, MICOS13, CPSF7, NOS1AP, MTX2, GPHN, AZGP1, ADCK1, DMXL2, DPM1, CD5L, SLC25A14, KIF2A, NFIB, RHEB, NSF, LRFN3, APC, SNX14, SFXN1, GNAO1, DERPC, PEBP1, STAU1, VPS35, ATG9A, XKR7, CBR1, NEGR1, FAS, BANF1, CASK, KLK9, TUFM, EFR3B, GLRA1, REEP2, PALM, ATP6V1D, PLEC, ARL10, TFAM, ATXN2, LGI2, CLMN, RAB5C, PTN, VAPA, EPN2, MINK1, BSN, RCN2, RNF8, CSNK2B, DLG3, HBB, LDHB, SULT2B1, DHRS4, MMAA, FBXW11, PGAM5, ROGDI, SNRPA, KLK13, AHCY, TKT, PKP4, MIB2, RHOT2, FIS1, MYH10, LRP1, AKAP5, ERC2, CCT6A, AP3M1, GNA13, MT-CO2, AP2B1, NXPH3, CDK18, KCNQ2, EXOC4, TPT1, VTI1B, HNRNPD, PGK1, PABPC1, MYH14, MPP2, HYOU1, SFPQ, TENM2, GRIK5, C2CD5, DDX5, FAHD1, MT-ATP8, GSK3B, RAP2B, FBXO41, LSAMP, GRIK4, NXPH4, GNAZ, DOCK9, GDPD3, TUSC3, PPIA, ACP7, ABCF2, PCDH9, RTRAF, EPB41, TNIP1, GRIK2, EIF3H, DOCK3, ARL15, ANK3, GLRA3, EEF2, MAP1A, ITPR2, AGO2, MTCH1, SSBP1, DCTN1, DOCK4, PDCD6, BRSK1, ADAP1, SCP2, CPSF1, PPP1CB, PAQR9, SIK3, ANXA7, WASF3, GSTP1, NXPH1, CDIPT, LASP1, MT-ATP6, PHB2, LRFN1, PKP1, STX16, RBMX, VPS16, DCD, ATP6AP2, RGS11, ACAD8, ILF2, MARK1, DHCR7, UQCRC1, CDK5, HADHB, EIF3F, LYPD3, SLC25A15, NFS1, SFXN5, MORN4, SORBS3, TOMM40, NEFL, NLRX1, HSPB1, PRKRA, SRSF1, LRRC7, LMTK3, KCNC1, RAB8B, RBM14, KCNQ5, ABI1, GPC6, RHOB, GSTM1, RAB12, RAB2A, CNP, RAB5B, MAGT1, RAB1A, GNA12, NFIX, RRAS2, MAP6, TECR, TREX2, APOBEC3H, CDK17, KIF1A, COX5A, ASPNAT, RAB18, TMCC2, CYCS, VPS45, NDRG2, GLTP, KMT2D, TRIM21, CISD1, EXOG, PEX6, NEBL, PNKD, KIF5B, TFG, CAPZB, TGM1, COX11, AMD1, OGDHL, GLRB, ZG16B, STX5, AGFG1, DSG4, DCLK1, IDH3A, SLC25A10, MARK2, ASB15, STX1B, FUS, PRDX2, RAC3, RAB4A, DGKB, CEP68, KCNC3, RAB6B, C1QA, RTN3, PDE4B, UBAC2, PDK3, SYT7, BDH1, ITPR1, G3BP2, CDSN, RAB15, LIN7B, RAB9A, GNAL, ENAH, TPPP, SACS, ELMO2, PEX10, CNTN1, TMOD1, DLG2, PCBP1, EXOC3, RGS7BP, HCN3, SAFB, RHOT1, GFAP, RPTOR, SCN2B, MAPK8IP1, NHSL2, MTCH2, FADS1, ABCB7, ADD2, SYNPO, PRRT2, CNTRL, LMNA, ALDH2, ARPC2, RGS7, RDH11, CMC1, DDAH1, EPS8, SERPINA1, NF1, ATP5PO, OLFM1, BTAF1, SV2A, HECW1, PLPP6, EGFR, CENPE, PHGDH, ACOT9, PSMD1, KCND3, CSRP1, AP2S1, PCLO, RHOG, DCAF7, GNAQ, ACOT7, HSPA9, ITM2C, TGM3, USP9X, DAO, KPLCE, ARF6, HMGCL, HECW2, GRM2, MGST3, PCBP2, THEM6, DHRS1, KCNH7, NFIA, RAB3A, TMOD2, TTYH1, ARPC4, MACF1, ATP6V0A1, SCN2A, SRSF7, FHL1, GPC1, EEF1G, RAP2A, FRY, GGCT, AGAP2, GRIA2, RTN1, TENM4, PISD, ACTN1, RAB3C, PSMD5, HHATL, AGAP3, GULP1, SYNPR, GRM4, CDH11, CNNM1, MAG, ABCD2, PPTC7, DHX30, MYL6B, LMF2, MVP, MYADM, CLIC4, SRSF3, SPAG1, KCNIP3, CBLN3, ACADM, FRYL, PPIB, ORM1, DAD1, GFOD1, SPRY3, GPD2, RAB1B, PPOX, TANC1, DAAM1, FDPS, NEFM, TTC7B, RTCA, EWSR1, SKP1, AP1B1, TPGS1, TNIK, CNNM2, VCL, TANC2, SYT2, CAPG, DNM1L, TRIM9, TIMM9, EPPK1, AP3S1, SYBU, DCTN3, AP3M2, CBLN2, MNS1, VDAC3, LGI1, ERVMER34-1, SYT4, MOG, ACAT1, PPP1R3A, ACTN4, RAB4B, CLCN4, CLDN1, ASTN1, C1QB, CPT1A, PYGB, RTCB, PORCN, GRID2, ATP5PD, CNOT7, STT3B, S1PR5, MLF2, HNRNPC, CDC42BPB, GREM1, MTMR2, TLCD1, ACSL6, GLRA2, PARK7, PLIN1, MPRIP, ARPC3, MAGI2, TRA2A, COPA, ANXA4, MAPK8IP3, MAPT, WDR7, RASA3, KIAA1217, SNRPD3, AGK, NUMBL, NTSR2, SMC2, ANXA1, KCTD8, RAP1A, GIT1, MCAT, DECR2, PTPRS, QDPR, ARL8A, SNRPD2, APOH, NYAP1, DCTN4, CBLN4, MYO9A, OPA3, SBSN, VAPB, CAMKV, P2RY12, MYO6, DSC3, ANXA2, KIF2B, BAAT, SGPL1, HNRNPK, EPHX4, PURG, GNAI3, MTDH, ARL8B, KALRN, MARK4, MAST3, KTN1, NCOA5, PLPP3, FARP1, SMAP2, TPM1, SYT1, S1PR1, EEF1A1, GNAI1, FLOT1, RIMS1, ACTB, MYH9, ACOT8, PRSS3, ALDOA, RAB8A, ATP9A, XKR4, KCNN2, PCNT, IST1, BCAR1, MEST, CLIP2, OPA1, SEC13, HSDL1, RALB, AQP4, PYCR2, ANXA5, DHX9, CBR4, PEX16, ABHD3, PEX14, RACK1, DGAT1, DSG1, TIMM50, HACD3, AP2M1, PPP1CA, MCU, ACAA1, SYCP1, NCAM1, PRDX1, PTPN2, KCNA2, NYAP2, ICMT, ATAD1, HNRNPL, PTPRF, DDX1, AGO1, DECR1, MYO1D, SLC25A16, IDH3B, G6PC3, MTMR1, PTPRD, PTGES2, TPM3, GNB5, RHOA, CARM1, CBLN1, ATP5ME, AMOT, BLMH, VDAC2, COX6C, SBF1, QSOX1, FYN, EVPL, DGKZ, MOBP, KCNT2, RAB2B, PSD3, CNOT9, DAAM2, MFN2, TWF1, SLC30A3, SERPINA3, DCLK2, KCNQ3, PHB1, MATN2, SNPH, FCHO2, NWD2, ITSN2, NGEF, OLFM3, A2ML1, EMD, RAB5A, CDS2, PARP4, KCND2, PDIA3, ROBO2, CNNM4, C1QL3, TAMM41, KCTD3, GSTK1, IVD, MATR3, PRDX6, DDX3Y, DSC1, DLD, VDAC1, EEF1D, KCNJ4, MYL6, VWA8, SRR, UQCRQ, THY1, KIF5C, GSTO1, UCK1, RAB6A, ITPKA, VGF, NAV1, ALG2, SLIT1, FGF23, GCDH, PHF24, TNXB, UQCRC2, RBM39, MFF, ITM2B, IL36G, CPSF4, SYT5, EPG5, MT-CO1, RAB3B, MRS2, ACBD5, DCAKD, ADCY1, DCTN2, MLC1, NAMPT, DDX3X, NUDT21, ANK2, ADCY8, GALC, FLOT2, BASP1, SYN2, PRDX5, XPR1, NONO, MARK3, PSD, TRIM3, SV2B, PRDX3, MTARC2, PLCB4, HNRNPR, FMR1, KIFAP3, RALA, SCAI, FAN1, KCNA1, PUM1, ADCY2, STX6, SQOR, CYTH3, NFASC, GPM6B, RPL14, CCDC88A, KLK7, PAK5, AIFM3, MAP1B, WASF1, PSPC1, SNRK, SLC30A9, GSDMA, LGI3, ADD1, RAB30, CDC42BPA, RUFY3, SPTA1, GPM6A, LIN7A, MTCL3, PURB, NOS1, MCCC1, JAK1, PCDH1, ACSL3, ST7, EFR3A, LCN2, NEFH, DTNA, RAB10, P4HB, CTSV, RAB9B, ACTN2, SPTBN1, POF1B, SDHB, CKAP4, PSMD2, NFIC, TIMM29, SRP72, TRA2B, GNAI2, HADHA, HK1, SDC3, KCNB1, HNRNPU, CDC42, ETFA, BAG2, GRM3, PACS1, ACTC1, SYN1, RAN, C1QBP, STX12, PDK1, MYO1B, GRM1, NPTN, RAB21, PURA

Column: 41467_2026_77377_MOESM4_ESM.xlsx-Fig5-TAFA1-Unnamed_1; 41467_2026_77377_MOESM4_ESM.xlsx-Fig5-TAFA1-Unnamed_4; 41467_2026_77377_MOESM4_ESM.xlsx-Fig5-TAFA1-Unnamed_7; 41467_2026_77377_MOESM4_ESM.xlsx-Fig5-TAFA1-Unnamed_10; 41467_2026_77377_MOESM4_ESM.xlsx-Fig5-NXPH3-tnR-values_related_to_Figure_4_anti-NXPH3_APs_vs_control
Genes (525): DGKB, RAB12, DDX1, GPHN, CPEB4, MTCH1, ERC2, PRRT2, NPTN, HADHA, KIAA1217, ADCY1, RTN1, MDGA2, ACTG1, PABPC1, RASA3, RDH14, KCNH7, DMD, NPTX1, GRIA1, UQCRC2, SYT7, GPM6A, NXPH3, HNRNPU, GSDMA, MYO1D, RASAL2, C1QA, TECR, PDE4B, ITM2C, KCNK2, RHOG, TIMM50, SCN2A, MYH9, DOCK7, ATP5PO, MACF1, PSD, THOC2, WDR37, SBF1, ARL8B, KCND2, MFN2, PRSS3, XKR4, GRIN1, TTC3, DSC3, PISD, RAB3A, DLD, LMAN2, NDEL1, OPA3, ANK3, GFOD1, SDHA, PALM2AKAP2, DLG1, GNAL, DHX9, AJM1, GNAI3, NFS1, MYO5A, RAB4B, ACOT8, ACSL6, MTCL3, STOM, ILF2, HCN2, GRIK2, ADCY2, MYO6, AZGP1, SVIL, KTN1, TRAF3, PURA, ABCD3, EXOG, NWD2, IST1, FARP1, GRM2, TPPP, TENM4, SLC30A9, PYCR2, CBLN3, AP2A1, CD5L, CMC1, IDH3B, PDE2A, RAP2A, MPC2, EEF1G, AFP, RHOA, AGFG1, SQOR, SPECC1, PLD1, RIMS1, RAB1A, DHRS7, MYH10, IDH3A, AQP4, ELOB, RHOT1, ATP6V0A1, CAMKV, MAGI2, NAV1, PEX14, TIMM29, TEN1, RPL14, EMC1, TMOD1, PJA1, GNB5, RAD18, DHRS1, REEP2, MYL6, DCD, CSRP1, STX1B, TJAP1, EFR3B, RTCB, PPP1R3A, FMNL2, PHB2, SCO2, CNIH2, DGKE, MTCL1, SEPTIN6, VDAC1, BDH1, GYS1, UPF1, GRM4, PLPP3, GRIA2, CNIH3, GNAO1, SPTBN1, KPNB1, RAB35, MCCC2, MAP1A, SNPH, ELMO2, CNP, TMOD2, STAM, MOBP, FBXO41, VDAC3, HTT, PDK1, CBLN4, TUSC3, PIP, SRSF3, LAMA1, BTBD9, APOD, DCAF7, ARPC4, KCNN2, THEM6, RTRAF, TMX3, A2ML1, TRIO, PCLO, MAP6, ANK2, RTN3, ITM2B, XKR7, SYN1, HSPA9, CDC42BPB, LSM12, HK1, PKD2, RAB15, MAPT, BLMH, RAB5C, PRDX1, ARF6, MYO1B, RALY, ASPNAT, LGI3, LGI2, BAG2, MARK2, ROGDI, KCNC3, GGCT, AP2B1, KCNH2, AGAP2, STX1A, RAB30, KPLCE, DLG3, AP2A2, GSG1L, GRM5, NUDT21, TGM3, MLF2, NUFIP2, RAB1B, CDK5, DDOST, SYNPO, DLG2, TRIM3, ATAD1, DDX6, ACAD8, MFF, SFXN1, RAB21, DCLK1, GAS7, DLG4, UQCRC1, DCAKD, RAB3C, ARPC2, RAB7A, PI4KA, MYH14, RAB18, BAAT, AMD1, CAPZB, ACAT1, RRAS, CDKL5, PRKRA, RAB10, LASP1, NEGR1, GRID2, AIFM3, LDHB, FGF23, GFAP, SACM1L, PSD3, SCAI, ASTN1, SEPTIN4, LDAF1, ATXN2, CENPV, ATP9A, PHB1, FIBP, NRBP1, RGS11, MBP, PURG, AP2S1, DOCK3, PHF24, MTX2, UGT8, ALG2, HACD3, LZTS1, LRP1, RACK1, TRPM3, GRIA4, C1QB, SYT5, RCN2, ARL6IP5, RRAS2, PYGB, LGI4, DCTN2, VAPB, DAO, TGM1, SAMM50, VTI1B, CCT6A, TAPT1, CLMN, MYADM, NUBPL, ABCB7, GNAZ, RAC1, FAT2, HTRA1, SV2A, NCOA5, PKP4, DDX3X, RIMS2, FHL1, RHOB, CDS2, ABI1, FLOT2, HCN4, HMGCL, ALYREF, PACS1, PRDX5, GRM1, DOCK4, WWC3, SEPTIN7, SFPQ, AGAP3, ALDOA, MOG, TUFM, HADHB, ERBIN, HNRNPM, DSG1, PGAM5, LRRC7, TANC2, DPM1, MATR3, MARK1, TRPV2, EMC3, SYT1, DTNA, STIM2, MASP1, PNKD, PTPRS, RDH11, SLC25A10, MTCH2, KIF2A, ITPR1, GRIK5, KCNQ2, TBL2, NONO, GIT1, PABPC4, MEST, SYCP1, PPP1CA, EMC2, UQCRQ, RAB2A, JCAD, CDIP1, MVP, GCC2, AGK, TFG, APOBEC3H, FLOT1, NEFM, NEFH, MAGT1, DMXL2, SGPL1, RAB14, NEFL, ATP5PD, JPH3, BSN, RGS7, NOS1, LUZP1, ASTN2, ADD1, LIN7A, WASF1, DCTN3, GRIA3, PURB, CNTN1, PLIN1, RPN2, BANF1, CBLN1, CKAP4, AP2M1, TNS3, CHD2, SFXN3, FAAH, SEPTIN5, LZTS3, PSMD3, PORCN, CPSF4, PPP1CB, MINK1, MYO9A, AP3M2, TAFA1, VDAC2, RGS7BP, BOK, MAP1B, PRPS1, PLEC, EMD, RAB3B, SEPTIN8, SYN2, SRPRB, GSK3B, AMOT, WDR7, MARK3, NSF, TAMM41, HNRNPC, GNA12, MAP4, HGS, SFXN5, NOMO1, ACTB, MTDH, NEBL, RAB5A, SYT11, NXPH1, KALRN, BRK1, DHX30, NRSN2, C1QL3, TRIM21, MARK4, MLC1, MGST3, CBLN2, C1QBP, PRRT3, RDH13, RTN4, WBP2, TNIK, GNAI2, CDC42, SSBP1, CBR4, GRIK4, PPTC7, GRM3, ACTC1, CTBP1, XKR6, ACTN2, SYT2, OPA1, ACSL3, PTPRD, HSDL1, VAPA, SDHB, PPP1R12A, TMX2, PRDX2, ACAA1, MAGI3, SYT14, NF1, RPN1, TJP2, ALDH2, SMARCB1, RRBP1, NUMBL, LGI1, DHCR7, ABCD2, MCU, DSC1, H1-0, UQCR10, GRIP2, RAP2B, LIN7C, NIPA1, C1QC, MCCC1, GNAI1, SEPTIN3, DCTN1, MT-CO2, BSCL2, WWP1, FABP5, AP1B1, AKAP9, PRRT1
